Source: Rummagene, which extracts columns of genes from supplementary tables. Genes are given as human symbols even where the study used another organism, and not in the table's order.

Genes (4): BMAL1, CRY2, NPAS2, PER2
Column: main.nxml-Table_1-Clock_gene_s

Paper: PMC11617894
